Gene lists read by software from the paper's tables and supplementary files (Rummagene). Names were converted to human gene symbols, whatever the organism studied; row order is not kept.

Genes (609): ABCA13 ABCB6 ABCC1 ABCC5 ABTB3 ACAP2 ACKR3 ACTL6A ADA ADAM23 ADD2 ADGRV1 ADH7 ADM AGO2 AKR1B10 AKR1C1 AKR1C2 AKR1C3 ALDH3A1 ALDH3B2 ALOX12 ANLN ANXA8L1 AOPEP APOBEC3B ARHGEF4 ARTN ASF1B ASPM ATAD2 ATP11B ATP1B3 ATP2B1 AURKB B3GNT5 B4GALT4 BCL11A BCL11B BDH1 BDNF BICD2 BIRC5 BLM BLMH BMAL2 BMP7 BNC1 BORA BUB1 BUB1B C12orf56 C21orf91 CA12 CABYR CALB1 CALML3 CAPNS2 CBR1 CBR3 CBX2 CCDC190 CCNA1 CCNA2 CCNB1 CCNB2 CCNE1 CD109 CDC20 CDC45 CDC6 CDCA2 CDCA3 CDCA5 CDCA8 CDK5R1 CDK5RAP2 CDK6 CDKN3 CDT1 CEBPG CEL CELSR2 CENPA CENPE CENPF CENPM CENPN CENPW CEP152 CEP19 CEP55 CEP76 CERS3 CERS6 CES1 CFAP251 CHAC2 CHEK1 CHEK2 CHODL CHRM3 CHST7 CIP2A CKAP2 CKMT1A CKS1B CKS2 CLCA2 CLDN1 CLDN20 CLDN8 CLIP4 CMSS1 CNTNAP2 COCH COL17A1 COL4A5 COL4A6 COL7A1 COLGALT2 COQ3 COQ4 COXFA4L2 CSE1L CSNK2A1 CSRP2 CSTA CTSV CYB5R2 CYP26A1 CYP2S1 CYP4F11 CYP4F2 CYP4F3 DAPL1 DCUN1D1 DDIAS DENND2C DEPDC1 DGKA DIP2B DIPK2A DLG1 DLGAP5 DLX5 DLX6 DMRT2 DMRT3 DNAJC19 DSC2 DSC3 DSG2 DSG3 DSP DST DTL DUSP14 DVL3 DYNC1I1 DYNLT2B E2F7 ECE2 ECT2 EFS EHBP1 EIF4EBP1 EIF5A2 ELOVL6 EN1 EPHB3 ERMP1 ESPL1 EXO1 EXOSC3 EZH2 F12 F2RL2 FAM110C FAM117B FAM131A FAM162A FAM43A FANCE FANCI FAT2 FAXC FBN2 FBXO45 FEN1 FERMT1 FGFBP1 FGFBP2 FGFR2 FGFR3 FJX1 FKBP4 FOLH1 FOXD1 FOXE1 FOXM1 FOXP2 FRMD6 FSCN1 FST FXR1 FXYD3 FYTTD1 FZD10 FZD6 FZD7 GABRE GAGE1 GAGE2A GBP6 GCLC GCLM GDA GGH GINS1 GINS2 GINS4 GJB2 GJB3 GJB5 GJB6 GLI2 GLTP GMPS GPC1 GPC3 GPI GPR15LG GPR161 GPR87 GPX2 GRHL1 GRHL3 GSR GSTA4 GSTM1 GSTM2 GSTM3 GSTM4 GTSE1 H2AC25 HAS3 HCAR3 HDGFL3 HELLS HEY1 HILPDA HJURP HK2 HMGA1 HMGA2 HMGCS1 HOXA1 HOXD10 HR HSD17B1 HSPA4L IGF1R IGF2BP2 IGF2BP3 IGFBP2 IGSF11 IGSF9 IL1R2 IL20RB IL36G IRF6 ITGA6 ITGB4 ITGB8 ITPRID2 JAG1 JAKMIP2 JUP KCNG1 KCTD1 KCTD15 KDM7A KIAA1549L KIF11 KIF14 KIF15 KIF18A KIF18B KIF23 KIF2C KIF4A KLC3 KLF4 KLF5 KLHL13 KLHL24 KLHL42 KLK10 KLRG2 KMT5A KNL1 KNSTRN KPNA4 KRT13 KRT14 KRT15 KRT16 KRT17 KRT5 KRT6A KRT6B KRTDAP LAMA1 LAMA3 LARP6 LGALS7B LMNB2 LRATD1 LRP12 LRP4 LRP8 LRRC4 LSG1 LTB4R LY6D LYPD3 LYPD6B MAD2L1 MAGEA1 MAGEA11 MAGEA12 MAGEA3 MAGEA4 MAGEA6 MAGEA9B MAGED4B MARK1 MASTL MATN2 MCAM MCC MCM10 MCM2 MCM4 MCM5 MCM7 MCM8 ME1 MELK METTL8 MFN1 MICALL1 MKI67 MLLT11 MMP12 MRAP2 MRPL47 MRRF MSH6 MTCL1 MTFR2 MTHFD2 MYC MYCL MYNN NAV1 NCAPD2 NCAPG NCAPH NCBP2 NDC80 NDE1 NDRG1 NDRG4 NECTIN1 NEFL NEK2 NELL2 NFE2L2 NHERF1 NKAIN2 NMNAT3 NMU NR0B1 NRARP NRCAM NRN1 NSG1 NTRK2 NTS NUDT11 NUF2 NUP50 NUSAP1 ODC1 OIP5 OLFM1 ORC6 OSGIN1 OVOL1 PAICS PAK1 PAK2 PARD3 PARD6G PARL PAX6 PBK PCDH19 PCLAF PCYT1A PERP PFN2 PGAP1 PGAP4 PGBD5 PGD PGM2 PHGDH PHLDB2 PI3 PIGX PIK3CA PIMREG PIR PITX1 PKP1 PLCB4 PLD1 PMAIP1 POLQ POLR2H POPDC3 PPIF PPP2R2C PRAME PRC1 PRIMA1 PRKX PRPF4 PRRG4 PRSS21 PSAT1 PSMD2 PTDSS1 PTGR1 PTHLH PTPRZ1 RAB6B RAD51 RAD51AP1 RAD54B RAPGEFL1 RASSF9 RBP1 RBP7 RFC4 RFC5 RGMA RHCG RHOV RNF217 RPL22L1 RPL39L RPS4Y1 RRM2 RSRC1 RUMY1 RYR1 S100A2 S100A7 S100A8 S1PR5 SACK1B SACK1C SACK1D SACK1F SAPCD2 SCHIP1 SCN9A SELENOI SEMA6A SEMA6D SENP2 SENP5 SERPINB13 SERPINB2 SERPINB3 SERPINB4 SERPINB5 SESN3 SFN SGO2 SIAH2 SINHCAF SIPA1L2 SKP2 SLC12A6 SLC16A1 SLC1A4 SLC2A1 SLC2A12 SLC35G1 SLC4A11 SLC6A8 SLC7A1 SLC7A11 SLC7A5 SLC7A8 SLCO3A1 SMC2 SMC4 SNAI2 SOST SOSTDC1 SOWAHC SOX15 SOX2 SPAG5 SPAST SPC25 SPRR1A SPRR1B SPRR2B SPRR3 SRXN1 ST6GALNAC2 ST7L STC2 STON2 SUSD4 TBCCD1 TBL1XR1 TEAD4 TENM2 TET3 TEX10 TFAP2A TFDP2 TFRC THOC3 TIMELESS TINCR TK1 TKT TMEM117 TMEM158 TMEM17 TMEM237 TMEM40 TMEM44 TMEM79 TMPO TMPRSS11D TMPRSS4 TMTC1 TMTC3 TNS4 TOP2A TP63 TPD52L1 TPRG1 TPX2 TRA2B TRIM16 TRIM29 TRIM59 TRIM7 TRIP13 TSPAN7 TTK TTLL12 TUFT1 TWIST1 TXNRD1 UBE2C UBE2S UBE2T UBQLN1 UBXN7 UCHL1 UCK2 UGT1A1 UGT1A6 UHRF1 ULBP2 UPK1B USP31 USP46 VANGL2 VPS8 VSNL1 WASF1 WDR5 WDR53 WDR72 WNT5A YBX3 YEATS2 ZBTB7C ZC3H8 ZIC2 ZNF367 ZNF639 ZNF703 ZNF711 ZNF750 ZWILCH
Column: pone.0025807.s001.xlsx-table1a-Unnamed_1
Caption: **Tables S1**  Genes overexpressed in Group 1 samples compared to Group 2 samples.(XLSX)  Click here for additional data file

Genes (717): A2M ABAT ABCA3 ABCA8 ABCC3 ABCC6 ABI3BP ACAA2 ACAD8 ACKR1 ACOX2 ACSF2 ACSL5 ACSM3 ADA2 ADAM28 ADGRD1 ADGRF1 ADGRF5 ADGRG6 ADH1B ADRB1 ADRB2 AFF3 AGER AGR2 AGR3 AHCYL2 AIF1 AK1 ALDH2 ALDH3B1 ALDH7A1 ALKBH6 ALOX15B ALOX5 ALOX5AP ALPL AMIGO2 AMY2B ANG ANOS1 ANTXR2 AOC3 APBB1IP APLP2 APOC1 APOD APOE APOH AQP1 AQP3 AQP4 AQP5 AREG ARFGEF3 ARHGAP15 ARHGAP18 ARHGAP20 ARHGAP29 ARHGAP42 ARHGAP44 ARHGDIB ARHGEF6 ARL6IP5 ARRB1 ARSD ARSL ASAH1 ATP11A ATP13A4 ATP8A1 AZGP1 B3GNT7 BANK1 BEAN1 BIRC3 BOK BPIFA1 BPIFB1 BST2 BTC C11orf52 C16orf89 C1orf116 C1orf162 C2 C3 C4B C4BPA C5 C7 C9orf152 CA13 CACNA2D2 CADM1 CADPS2 CAMK2D CAMK2N1 CAPN13 CCDC68 CCL13 CCL15 CCL18 CCL19 CCN1 CCPG1 CCR1 CCRL2 CD163 CD1A CD1C CD300LF CD302 CD36 CD37 CD4 CD52 CD55 CD69 CD74 CD93 CDH5 CDKL2 CEACAM1 CEACAM5 CEACAM6 CELF2 CFAP95 CFB CFD CFH CFI CGN CGNL1 CHI3L1 CHRDL1 CIMAP3 CIMIP1 CISH CITED2 CLDN18 CLDN2 CLDN23 CLDN3 CLEC14A CLEC3B CLIC2 CLIC3 CLIC5 CLIC6 CLU CNRIP1 COBL COL10A1 COL14A1 COL21A1 COL4A3 COL4A4 COLEC12 COMP COX16 CP CPA3 CPB2 CPM CPQ CRABP2 CRACDL CREB3L1 CRIP1 CRIP2 CRYM CSF1R CST6 CTSD CTSE CTSH CTSO CTSS CX3CR1 CXCL16 CXCL17 CXCL2 CXCL5 CXXC5 CYB5A CYBB CYFIP2 CYP2B6 CYP4B1 CYP4V2 CYP4X1 CYSLTR1 CYYR1 DAAM2 DAB2 DAPK1 DDAH1 DEPTOR DISP1 DLC1 DMBT1 DNAJC12 DNAJC15 DNALI1 DOCK2 DOCK4 DOCK5 DOCK8 DOK4 DOK5 DPP4 DPT DPY19L1 DPYD DPYSL2 DRAM1 DTX4 DUSP1 DUSP6 ECRG4 EDNRA EDNRB EFEMP1 ELFN2 ELN EMCN ENC1 ENG ENPP2 ENPP3 ENPP4 ENPP5 EPB41L4A EPDR1 ERBB2 ERP27 ERRFI1 ESAM ETV1 EVA1A EVI2B F13A1 FAM107A FAM107B FAM13A FAM149A FAM162B FAM20A FAM81B FAT4 FAXDC2 FBLN5 FBP1 FCER1A FCER1G FCGBP FCGR2A FCGR2B FCGRT FCHO2 FGD4 FGG FHOD1 FILIP1L FLI1 FLRT3 FMO2 FMO5 FNIP2 FOLR1 FOLR2 FOXA2 FPR3 FRY FRZB FUCA1 FZD5 G0S2 GALC GALE GALM GALNT10 GALNT12 GATA6 GCNT3 GDF15 GEM GFRA3 GGT1 GGTA1 GGTLC1 GIMAP2 GIMAP4 GIMAP6 GIMAP7 GIMAP8 GJA5 GKN2 GLB1L3 GLDN GLIS2 GLIS3 GLRX GLS GMFG GNA14 GNG11 GNG2 GOLM1 GOLT1A GPC4 GPD1L GPR34 GPR39 GPRC5A GPRC5C GPSM3 GPX3 GRAMD2B HABP2 HBA2 HBB HGF HLA-DMA HLA-DMB HLA-DOA HLA-DPA1 HLA-DPB1 HLA-DQA1 HLA-DQB1 HLA-DRA HLA-DRB1 HLA-DRB4 HMCN1 HNF1B HNMT HOPX HOXD1 HP HPGD HPN HPR HS3ST1 HS3ST2 HSD17B6 HSPB8 ICA1 ICAM1 ICAM2 ICAM3 IFI44 IGF1 IGSF6 IKZF1 IL27RA IL32 IL33 IL6ST INMT IQGAP2 IRF7 ISM1 ITGA3 ITGA9 ITGAM ITGB2 ITGB6 ITGBL1 ITM2A JCHAIN KANK2 KCNK5 KCNN4 KCTD12 KCTD14 KDR KIT KLF2 KLHDC7A KRT7 LAIR1 LAMP3 LDB2 LGALS4 LIFR LIMCH1 LMO3 LMO7 LONRF3 LPCAT1 LPIN2 LPL LPXN LRBA LRG1 LRRC31 LRRK2 LRRN4 LST1 LTBP2 LTF LY86 LY96 LYZ MACC1 MACROD2 MAGI3 MALL MAMDC2 MAN1C1 MARCO MBIP MCEMP1 ME3 MEF2C MEOX2 MFAP4 MGAT4A MGLL MGP MICAL2 MLPH MMP15 MMP28 MMP7 MNDA MOXD1 MPEG1 MRC1 MS4A4A MS4A6A MS4A7 MSLN MSR1 MST1R MTARC2 MUC1 MUC5B MVP MYO5C NAPSA NCF2 NCF4 NDNF NEK6 NEXN NINJ2 NKX2-1 NME5 NNMT NOSTRIN NPC2 NR2F1 NR3C2 NRGN NRP1 NT5E NTN4 OCLN OGN OLFML3 OLR1 ORM1 PAG1 PAPSS2 PARM1 PARP8 PBLD PCDH20 PCDHA2 PDE4DIP PDGFD PDGFRL PDK4 PDZK1IP1 PEBP4 PECAM1 PELO PGAP6 PGC PGM2L1 PID1 PIGR PKIB PLA2G1B PLAAT3 PLAAT4 PLEKHB1 PLEKHH2 PLLP PLN PLS1 PLXND1 PMEPA1 PNKD PNMA2 PON2 PON3 PPP1R12B PPP1R14A PPP1R1B PPP1R3C PPP1R9A PRDM16 PRELP PRODH PRR15L PRSS8 PTGDS PTP4A2 PTPN21 PTPRB PTPRC PTPRE PTPRM PTPRN2 QPCT QPRT QSOX1 RAB17 RAB20 RAB27A RAB27B RAP1GAP RASEF RASSF2 RASSF4 RBM47 RBMS3 RBPMS RCAN2 REPS2 RFTN1 RGCC RGN RGS17 RGS3 RGS5 RHOBTB2 RHOJ RHOU RNASE1 RNASE4 RNASE6 RND1 RNF128 ROR1 RORC ROS1 RPS6KA2 RRAD RSPH1 S100A4 SAMD4A SAMD9L SCEL SCGB1A1 SCGB2A1 SCGB3A1 SCGB3A2 SCNN1A SCNN1B SDC4 SDR16C5 SELENBP1 SELPLG SERPINA1 SERPIND1 SEZ6L2 SFRP4 SFTA2 SFTPA2 SFTPB SFTPC SFTPD SFXN3 SGMS2 SH3BGRL2 SH3KBP1 SHE SHISA3 SHROOM3 SIAE SIDT1 SLAIN1 SLC12A2 SLC16A4 SLC1A1 SLC1A7 SLC22A3 SLC25A16 SLC26A9 SLC34A2 SLC39A8 SLC40A1 SLC43A3 SLC44A3 SLC44A4 SLC46A3 SLC4A4 SLC60A1 SLC6A14 SLC7A7 SLCO2A1 SLCO2B1 SLPI SMPDL3B SNED1 SNTN SNX25 SORBS1 SORBS2 SPATA18 SPDEF SPINK1 SPINK5 SPMIP6 SPON1 SPRY1 SPRY4 SRGN SRI ST3GAL5 ST6GALNAC1 STARD10 STARD3NL STEAP4 STING1 STS STXBP1 SULT1A1 SULT1C2 SUSD2 SYBU SYNE1 SYTL2 TBC1D24 TCF21 TCIM TENT5A TENT5C TESC TFF3 TFPI TFPI2 TGFBR2 TGM2 TIMP2 TIMP3 TJP3 TLE2 TLR2 TLR3 TM4SF18 TMC4 TMC5 TMEM100 TMEM119 TMEM125 TMEM144 TMEM163 TMEM200A TMEM204 TMEM243 TMEM273 TMEM45B TMEM92 TMPRSS2 TMT1B TNFRSF12A TNFSF13 TNS1 TNS2 TNS3 TNXB TOX3 TPK1 TPPP3 TPSAB1 TPSB2 TREM1 TREM2 TRIM22 TSC22D3 TSPAN1 TSPAN12 TSPAN13 TSPAN4 TSPAN8 TTC39A TXNIP TYROBP UBA7 UCP2 UNC13B VAMP5 VASN VEGFD VEPH1 VSIG1 VSIG2 VSIG4 VSTM2L VWA1 VWA5A WFDC1 WFDC2 WSB1 WWC1 XAGE1B XDH ZBTB20 ZCCHC24 ZNF117 ZNF385B
Column: pone.0025807.s002.xlsx-table1b-Unnamed_1
Caption: **S2**  Genes overexpressed in Group 2 samples compared to Group 1 samples.(XLSX)  Click here for additional data file

Genes (170): APC AXIN2 BARX1 BRD7 CACYBP CALCOCO1 CAMK2D CAMK2G CBY1 CCDC88C CCN4 CCND1 CCND2 CCND3 CELSR2 CHD8 CITED1 CPZ CREBBP CSNK1A1 CSNK1D CSNK1E CSNK1G1 CSNK1G2 CSNK1G3 CSNK2A1 CSNK2A2 CTBP1 CTBP2 CTNNB1 CTNNBIP1 CTNND1 CUL1 DAAM1 DAAM2 DACT1 DIXDC1 DKK1 DKK2 DKK3 DVL1 DVL2 DVL3 EP300 FBXW11 FBXW4 FGF9 FOSL1 FRAT2 FRZB FZD1 FZD10 FZD2 FZD3 FZD4 FZD5 FZD6 FZD7 FZD8 GSK3B HBP1 HHEX HMGXB4 ILK INVS JUN KLHL12 KREMEN1 LDB1 LEF1 LRP5 LRP6 LRRFIP2 LZTS2 MAP3K7 MAPK10 MAPK8 MAPK9 MBD2 MDFI MDFIC MMP7 MYC NDP NFAT5 NFATC1 NFATC2 NFATC3 NFATC4 NHERF1 NLK NXN PLCB1 PLCB4 PLPP3 PORCN PPARD PPM1A PPP2CA PPP2CB PPP2R1A PPP2R1B PPP2R5A PPP2R5B PPP2R5C PPP2R5D PPP2R5E PPP3CA PPP3CB PPP3CC PRICKLE1 PRKACA PRKACB PRKCA PRKCB PRKX PSEN1 PTPRU PYGO2 RAC1 RAC2 RAC3 RARG RBX1 RHOA RNF138 ROCK1 ROCK2 RSPO3 RUVBL1 RYK SENP2 SFRP1 SFRP2 SFRP4 SIAH1 SIX3 SKP1 SMAD2 SMAD3 SMAD4 SOSTDC1 SOX17 SOX2 SOX4 TAX1BP3 TBL1X TBL1XR1 TCF7 TCF7L1 TCF7L2 TGFB1I1 TLE1 TLE2 TLE3 TLE4 TLE5 TP53 VANGL1 VANGL2 WIF1 WNT11 WNT2 WNT2B WNT3 WNT5A WNT5B WNT7B ZBTB33 ZRANB1
Column: pone.0025807.s008.xlsx-table_s8-Unnamed_1
Caption: **S8**  Genes related to the Wnt pathway.(XLSX)  Click here for additional data file

Paper: PMC3189939
